Paper: PMC6660267
Source: Rummagene, which extracts columns of genes from supplementary tables. Genes are given as human symbols even where the study used another organism, and not in the table's order.

Column: fimmu-10-01561.nxml--Predicted_targets_top_5
Genes (10): PCDH15 TUB DST BOD1 BDKRB2 CLEC2A GNG13 NPPC CACNG2 MDM4
